Paper: PMC11587677
Source: Rummagene, which extracts columns of genes from supplementary tables. Genes are given as human symbols even where the study used another organism, and not in the table's order.

Column: 12886_2024_Article_3781.nxml-Table_3-Unnamed_0; 12886_2024_Article_3781.nxml-Table_5-Variables; 12886_2024_Article_3781.nxml-Table_6-Unnamed_0
Genes (9): CFB, MBL2, C3, CFI, CFD, C2, C5, C4A, CFH

Column: 12886_2024_Article_3781.nxml-Table_4-Unnamed_0
Genes (11): CFH, KCNJ13, CFI, C4A, COX5A, C5, CFD, MBL2, C2, CFB, C3
